Source: Rummagene, which extracts columns of genes from supplementary tables. Genes are given as human symbols even where the study used another organism, and not in the table's order.

Genes (14): ATM, CDKN2A, CRLF2, EZH2, IKZF1, JAK1, JAK2, KLHL6, KMT2D, NOTCH1, NRAS, PAX5, TP53, TYK2
Column: 41408_2020_308_MOESM2_ESM.xlsx-Hoja1-Unnamed_1
Caption: mutated genes is shown in Fig. 5a and in more detail in Supplementary Table **S4**  Supplementary Table S4

Genes (9): ATM, CRLF2, EZH2, JAK1, JAK2, KLHL6, KRAS, NOTCH1, TYK2
Column: 41408_2020_308_MOESM2_ESM.xlsx-Hoja1-Unnamed_6
Caption: mutated genes is shown in Fig. 5a and in more detail in Supplementary Table **S4**  Supplementary Table S4

Genes (5): CREBBP, JAK2, KRAS, STAT5B, TYK2
Column: 41408_2020_308_MOESM2_ESM.xlsx-Hoja1-Unnamed_11
Caption: mutated genes is shown in Fig. 5a and in more detail in Supplementary Table **S4**  Supplementary Table S4

Paper: PMC7182567
